Paper: PMC9896241 (part 2 of 4)
Gene lists read by software from the paper's tables and supplementary files (Rummagene). Names were converted to human gene symbols, whatever the organism studied; row order is not kept.

Column: bmjresp-2022-001391supp003.xlsx-DEG_IPF_C_vs_CTR_C-Ensembl_ID
Genes (1712): AADAC ABCA3 ABCA8 ABCB1 ABCC8 ABCC9 ABCD2 ABCG2 ABI2 ABI3BP ABTB3 ACAN ACE ACHE ACKR2 ACKR3 ACOX2 ACOXL ACP3 ACSL1 ACSM3 ACSS2 ACTA2 ACTG2 ACTMAP ACTN1 ACTN2 ADAM12 ADAM19 ADAM23 ADAM28 ADAM33 ADAMTS12 ADAMTS14 ADAMTS15 ADAMTS16 ADAMTS5 ADAMTS7 ADAMTSL1 ADAMTSL5 ADCY3 ADCY5 ADCY8 ADCYAP1 ADCYAP1R1 ADD2 ADD3 ADGRA2 ADGRB2 ADGRE3 ADGRG2 ADGRG5 ADGRL3 ADRA1A ADRA2A AEBP1 AFAP1 AFAP1L2 AHR AIM2 AKAP12 AKAP5 ALDH1A3 ALDH1L1 ALKAL1 ALOX15B ALPL ALPP AMBP AMIGO2 AMN AMOT AMPD1 AMTN ANGPT1 ANGPT2 ANGPTL2 ANGPTL5 ANGPTL6 ANK2 ANKDD1A ANKH ANKRD13B ANKRD2 ANKRD50 ANKRD53 ANO1 ANO3 ANO4 ANO5 ANOS1 ANTXR1 ANXA1 ANXA8 AOPEP APBA2 APLNR APLP1 APOA1 APOBEC3D APOBEC3G APOBEC3H APOH APOL4 APOLD1 AR ARHGAP15 ARHGAP18 ARHGAP42 ARHGEF25 ARHGEF40 ARL15 ARL4C ARMCX2 ARMCX3 ARRDC3 ARSI ARSJ ARSL ASB2 ASB5 ASIC1 ASPN ATL1 ATP10A ATP10D ATP13A3 ATP1A2 ATP1B2 ATP2C2 ATP8B2 ATP8B4 ATXN1 AXL AZGP1 AZIN2 B3GNT8 B4GALNT1 B4GALNT4 BAALC BAAT BACE1 BACE2 BCAS1 BCHE BCL11B BDH1 BDKRB2 BEND5 BEND6 BEX2 BGN BHLHE22 BHLHE41 BICC1 BICD1 BIRC2 BIRC7 BLVRB BMAL2 BMERB1 BMP4 BMP5 BMP6 BMP7 BMX BNC1 BNC2 BOC BRINP3 BRSK1 BST2 BTLA BTN3A3 C12orf75 C17orf107 C17orf67 C18orf54 C19orf33 C1QTNF1 C1QTNF2 C1QTNF6 C1QTNF7 C1orf210 C1orf54 C2 C3orf70 CA3 CA5B CAB39L CABYR CACNA1C CACNA2D1 CACNB3 CADM3 CALB2 CALD1 CAMK1G CAMSAP3 CAP2 CAPN11 CAPN5 CAPN6 CAPN8 CARD11 CARD16 CASQ1 CASQ2 CBLN4 CBS CCDC102A CCDC136 CCDC141 CCDC184 CCDC28B CCDC3 CCDC50 CCK CCL11 CCL13 CCL17 CCL19 CCL20 CCL21 CCL22 CCL26 CCL4L2 CCL5 CCN2 CCN3 CCND1 CCND2 CCR7 CCR8 CD101 CD163 CD163L1 CD1A CD1B CD1E CD2 CD200 CD200R1 CD207 CD209 CD226 CD24 CD247 CD248 CD27 CD28 CD34 CD3D CD3E CD4 CD5 CD6 CD69 CD70 CD79A CD79B CD8A CD8B CD93 CD96 CDC42EP5 CDCA7 CDH19 CDH2 CDH3 CDH6 CDK14 CDK15 CDK17 CDK5R1 CDK6 CDKN2A CEACAM4 CENPP CEP68 CERCAM CETP CFH CGREF1 CH25H CHAC1 CHL1 CHN1 CHODL CHRD CHST3 CHSY1 CHSY3 CHURC1 CIB2 CIITA CILP2 CIMAP1C CITED1 CKAP2 CLC CLDN1 CLDN16 CLDN2 CLDN6 CLEC10A CLEC11A CLEC4F CLEC9A CLIP2 CLIP3 CLMB CMA1 CMTM3 CNN1 CNN3 CNPY4 CNTFR CNTN1 CNTN4 COCH COL10A1 COL12A1 COL14A1 COL15A1 COL16A1 COL17A1 COL18A1 COL1A2 COL21A1 COL22A1 COL24A1 COL26A1 COL3A1 COL4A1 COL4A5 COL4A6 COL5A1 COL5A2 COL6A2 COL6A3 COL6A5 COL8A1 COL8A2 COL9A2 COMP CORIN CORO2B COXFA4L2 COXFA4L3 CP CPA3 CPA6 CPE CPED1 CPLX1 CPNE5 CPQ CPT1C CPXM1 CPXM2 CR2 CRABP1 CRABP2 CREB3L2 CREM CRIP1 CRIP2 CRISPLD1 CRTAC1 CRYBG2 CSF1 CSF2 CSF3R CSGALNACT1 CSPG5 CST1 CST2 CST5 CTH CTHRC1 CTLA4 CTNNAL1 CTSF CTSG CTSK CTSO CTSV CTSW CX3CR1 CXCL10 CXCL12 CXCL14 CXCL9 CXCR3 CXCR6 CYGB CYP24A1 CYP27C1 CYP2U1 CYS1 CYSLTR1 CYTH3 DACT1 DACT3 DAPP1 DBN1 DCBLD1 DCHS1 DCLK1 DCLK2 DCN DCXR DDIAS DDR2 DDX60 DEFA3 DEFA4 DEFB4A DENND2A DENND5B DEPDC7 DEPP1 DERL3 DES DGAT2 DGKA DHCR24 DHCR7 DHRS13 DIO2 DIPK1A DIPK2A DIRAS1 DIRAS3 DISC1 DIXDC1 DKK2 DLG2 DLGAP5 DLX5 DNAJB5 DNAJC12 DNAJC22 DNASE1L3 DNM1 DOCK1 DOCK10 DOK5 DOK6 DPEP1 DPT DPYS DPYSL3 DPYSL4 DRD5 DSCAML1 DTX1 DUOX1 DUOXA1 DUSP15 DUSP19 DUSP4 DZIP1 EBF2 EBF3 EBF4 ECEL1 ECHDC3 ECM1 ECM2 EDA2R EDARADD EDIL3 EDNRA EEIG2 EFEMP1 EFEMP2 EFNB3 EGFL6 EGFLAM EGR2 EGR3 EID3 EIF4EBP1 ELFN1 ELK3 ELN ELOVL2 ELOVL4 EMID1 ENAH ENAM ENC1 ENDOU ENOX1 ENPP1 ENPP2 ENTPD1 ENTPD2 EOGT EOMES EPHA3 EPSTI1 ERAP2 ERICH2 ESR1 ESR2 ETS1 EVI5 EXOC6 EXTL1 EXTL2 EYA2 EYA4 F12 F2R F2RL2 FAH FAIM2 FAM110C FAM114A1 FAM124A FAM124B FAM131B FAM13C FAM162B FAM169A FAM171A1 FAM171A2 FAM171B FAM180A FAM180B FAM43B FAM81A FAP FASLG FASN FAT1 FAT3 FAT4 FBLIM1 FBLN1 FBLN2 FBLN7 FBN1 FBXL22 FBXL7 FBXO27 FBXO32 FCER1A FCGR2B FCRL5 FCRL6 FCRLA FDCSP FERMT1 FERMT2 FGA FGD1 FGF1 FGF18 FGFR1 FGL1 FGL2 FHL2 FHL5 FILIP1L FKBP10 FKBP14 FKBP7 FKBP9 FLNC FMO1 FMO3 FMO5 FN1 FNDC1 FNDC4 FNDC5 FOLH1 FOXC1 FOXF2 FOXL1 FOXP3 FOXS1 FREM1 FRMD4A FRMD5 FRMD6 FRS2 FRZB FSCN1 FST FUT3 FXYD4 FXYD6 FZD5 FZD7 GABRB2 GADD45A GAL3ST4 GALE GALNT15 GAP43 GAREM2 GARNL3 GAS1 GAS6 GASK1A GATA5 GBP1 GBP6 GCAT GCNT1 GCSAM GCSAML GDF11 GEM GFI1 GFPT2 GFRA1 GFRA3 GGH GGTLC1 GIPC2 GJA1 GJB2 GLI1 GLI2 GLI3 GLOD5 GLP2R GLT8D2 GNA14 GNAL GNAO1 GNB3 GNB4 GNG12 GNG2 GNMT GOLM1 GOLT1A GPC6 GPHA2 GPR137C GPR153 GPR155 GPR161 GPR171 GPR173 GPR174 GPR176 GPR85 GPR87 GPRASP3 GPX3 GRAP2 GREB1 GREM2 GRHL1 GRIA3 GRIK5 GRK3 GSDMC GSTM5 GSTO2 GUCY1A2 GZMA GZMB GZMH GZMM H2BC18 HAAO HABP2 HAPLN1 HAPLN2 HAPLN3 HAS1 HAS2 HBA2 HCFC2 HDAC9 HDC HDX HECTD2 HEG1 HEPH HES2 HES4 HGD HGF HHIPL1 HHLA2 HIC1 HILPDA HKDC1 HLA-DOA HLA-DOB HMCN1 HMCN2 HMGCLL1 HMGCS1 HMOX1 HOGA1 HOXA7 HOXB7 HOXC4 HOXD8 HOXD9 HP HPGDS HPN HPR HPSE2 HR HRC HRCT1 HRH1 HS6ST1 HS6ST2 HSD17B13 HSD17B6 HSPA12A HSPB3 HTR2A HTR2B HTRA1 HTRA3 HYCC1 ICOS IFI44 IFI44L IFIH1 IFIT1 IGDCC4 IGF1 IGF2 IGFBP2 IGFBP3 IGFBP4 IGFBP5 IGFBP7 IGFL1 IGFL2 IGIP IGLL5 IKBIP IKZF1 IKZF2 IL11 IL11RA IL13RA2 IL17D IL17RD IL1R2 IL1RN IL2RA IL2RB IL2RG IL32 IL33 IL7 INSC INSYN1 IPCEF1 IQSEC3 IRAG1 IRF4 IRS1 IRX1 IRX6 ISLR ISLR2 ISM1 ISYNA1 ITGA11 ITGA2 ITGAV ITGB1 ITGB5 ITGB7 ITGB8 ITGBL1 ITIH5 ITK ITM2A ITM2C ITPRIPL1 ITSN1 JAG2 JAM2 JAM3 JCHAIN JHY JPH4 JSRP1 KANK4 KAZN KBTBD8 KCNA3 KCNAB1 KCND1 KCND3 KCNE4 KCNF1 KCNH2 KCNJ11 KCNK17 KCNMA1 KCNMB2 KCNN3 KCNN4 KCNS1 KCP KCTD12 KCTD14 KCTD3 KDELR3 KDM5D KERA KIAA1755 KIF26B KIF3C KIF4A KIF5C KIF7 KIRREL1 KIT KLF12 KLHL13 KLHL4 KLHL41 KLK7 KRT1 KRT16 KRT17 KRTCAP3 LAD1 LAG3 LAIR2 LAMP3 LAMP5 LAX1 LAYN LBP LCK LDLRAD4 LEF1 LEFTY2 LGALS2 LGALS4 LGALS7 LGI2 LGI3 LGR4 LGR5 LGR6 LHFPL6 LIF LIMS1 LINGO1 LIX1L LMNA LOC102723996 LOX LOXL1 LOXL2 LOXL3 LPAR1 LPAR5 LRFN5 LRP2 LRP4 LRRC15 LRRC17 LRRC31 LRRC49 LRRC4B LRRC4C LRRC55 LRRC75A LRRC8C LRRN1 LRRN2 LRRN4CL LSAMP LSS LTB LTBP1 LTBP2 LTBP3 LURAP1 LUZP2 LXN LY9 LYPD1 LYPD2 LYPD3 LYZ LZTS1 MACC1 MAML2 MAMSTR MAN1C1 MAOA MAOB MAP1B MAP3K7CL MAP4K1 MAP7D3 MAPRE2 MARCHF4 MARCKSL1 MARK1 MASP1 MATN2 MBNL2 MCAM MCCC1 MCHR1 MCL1 MDFI MDGA1 MDK MEDAG MEI1 MEIS3 MEOX1 MEST METTL24 MEX3A MEX3B MEX3D MFAP2 MFAP4 MFAP5 MFSD2A MGARP MGP MGST1 MICAL3 MID1 MIXL1 MLC1 MLPH MLXIPL MMAB MMP10 MMP11 MMP13 MMP16 MMP17 MMP19 MMP23B MMP3 MMP7 MMRN2 MOB3B MOGAT1 MOXD1 MPO MPP2 MPPED2 MRC2 MS4A15 MS4A2 MS4A3 MSMO1 MSRB3 MSX1 MTARC1 MTMR11 MTTP MUC1 MUCL3 MX2 MXRA5 MXRA8 MYADM MYBL1 MYH10 MYL4 MYLK MYMX MYOCD MYOM1 MYOZ1 MYOZ2 MYOZ3 MZB1 NAALAD2 NAALADL2 NAB1 NACAD NALCN NAP1L3 NAP1L5 NAPSA NAV1 NBEA NBPF1 NCALD NCAM1 NCAM2 NCAPG NCCRP1 NCK2 NCMAP NCS1 NDC80 NECAB1 NELL2 NEO1 NET1 NEURL1B NEURL3 NFASC NFATC1 NFATC2 NFATC4 NFE2 NFE2L3 NFIB NGFR NHS NLGN2 NLGN3 NLGN4Y NLRP3 NMNAT2 NNAT NOMO3 NOTCH3 NOTUM NOVA1 NOX4 NOXO1 NPPA NPR2 NQO1 NR2F1 NREP NRG2 NRGN NRIP2 NRK NRP1 NRTN NRXN2 NRXN3 NSG1 NT5E NTF3 NTN1 NTNG2 NTRK1 NTRK2 NUDT10 NUDT11 NUGGC NXPE3 NYNRIN OAS2 OAS3 OGN OLAH OLFM2 OLFM4 OLFML1 OLFML2B OLFML3 OMD ORM1 ORM2 OSGIN1 OSR1 OSR2 P2RX2 P2RY10 P2RY14 P2RY6 P3H3 P4HA3 PABPC4L PABPC5 PACSIN3 PAK3 PALM PAM PAMR1 PAPLN PAPPA PARD6G PBX1 PBXIP1 PCDH15 PCDH17 PCDH18 PCDH7 PCDHB10 PCDHB12 PCDHB16 PCDHB3 PCDHB4 PCDHB5 PCDHB6 PCDHB7 PCDHB8 PCDHB9 PCDHGA9 PCOLCE PCP4 PCSK1N PCSK5 PCSK9 PDCD1 PDE10A PDE1A PDE2A PDE3A PDE3B PDE4B PDE5A PDE6G PDE7B PDGFD PDGFRB PDGFRL PDLIM1 PDLIM3 PDLIM4 PDLIM5 PDLIM7 PDZD4 PDZK1IP1 PDZRN3 PDZRN4 PEBP4 PEG3 PENK PFKP PGAP1 PGC PGM2L1 PGM5 PGR PHGDH PHLDA1 PHLDB1 PHLDB3 PHTF2 PHYHIP PI15 PI16 PI3 PIEZO2 PIF1 PIGR PIK3C2B PIK3CG PIK3R6 PIP5K1B PIPOX PITPNC1 PKD2 PKIB PKP1 PKP2 PLA2G12B PLA2G1B PLA2G2D PLA2G3 PLA2G4F PLA2R1 PLAAT2 PLAAT5 PLAT PLAU PLCB1 PLCB4 PLCD4 PLD4 PLEKHA2 PLEKHA4 PLEKHA6 PLEKHG5 PLEKHG6 PLIN2 PLIN5 PLN PLP1 PLPP3 PLPPR3 PLPPR4 PLSCR4 PLVAP PLXDC1 PLXDC2 PLXNA4 PMCH PMEPA1 PNCK PNMA8B PNMT PNOC PODN PODNL1 PODXL2 POF1B POGLUT2 POGLUT3 POPDC3 POSTN POU2AF1 POU2F3 PPFIA2 PPIC PPM1J PPP1R12B PPP2R2B PRDM1 PRDM6 PRICKLE2 PRKACB PRKG1 PRKX PRODH PROX1 PRPH2 PRR5 PRR5L PRRG3 PRRT1 PRRT2 PRRX1 PRRX2 PRSS12 PRSS2 PRSS23 PRSS35 PRTFDC1 PRTN3 PRUNE2 PSAT1 PSD3 PTCH1 PTCHD4 PTGDR PTGDR2 PTGDS PTGER1 PTGER3 PTGER4 PTGES PTGFRN PTGIS PTHLH PTN PTPN7 PTPRD PTPRR PWWP3B PXDN PYGO1 PYHIN1 RAB17 RAB23 RAB30 RAB37 RAB39B RAB6B RAB7B RAB9B RAET1G RARRES1 RASA3 RASAL1 RASD2 RASGRF2 RASGRP1 RASGRP3 RASL10A RASL10B RASL11B RAVER2 RBFOX2 RBP1 RBP5 RBPMS2 RCAN1 RCAN2 RCN3 RCOR2 RDH5 RECK RECQL REEP1 REEP2 RELN REM1 RERG RET RFTN1 RFX2 RGMA RGS1 RGS11 RGS13 RGS4 RGS7BP RHBDL2 RHEX RHOB RHOH RHOJ RIGI RNASE2 RNASE3 RND3 RNF122 RNF150 RNF180 RNF19A ROBO1 ROBO2 ROR2 RS1 RSAD2 RTN1 RUBCNL RUNDC3B RUNX2 S100A14 S100A3 S100A9 S1PR3 S1PR5 SAA1 SACK1D SAMD11 SAMD14 SAMD3 SAMD4A SBSPON SCAMP5 SCARA3 SCARA5 SCD5 SCG2 SCG5 SCN1A SCN2B SCN4B SCNN1A SCUBE3 SCX SDC2 SELE SELP SEMA3A SEMA3C SEMA3D SEMA5A SEMA7A SEPTIN11 SEPTIN5 SEPTIN6 SEPTIN7 SEPTIN8 SERPINB9 SERPINE2 SERPINF1 SERPINF2 SERPINI1 SERTAD4 SFRP1 SFRP2 SFRP4 SFRP5 SFTA2 SFTPA1 SFTPA2 SFTPB SFTPD SGCB SGCD SGIP1 SGK1 SH2D1A SH2D2A SH3BGRL SH3BP4 SH3PXD2A SH3RF3 SHF SHISA3 SHISAL1 SHMT1 SIDT1 SIGLEC12 SIGLEC6 SIRPG SIT1 SKAP1 SLAMF1 SLAMF6 SLAMF7 SLAMF9 SLC10A4 SLC10A6 SLC12A2 SLC16A14 SLC16A2 SLC16A4 SLC18A2 SLC22A17 SLC25A18 SLC28A3 SLC29A2 SLC29A4 SLC35F2 SLC39A10 SLC39A8 SLC45A3 SLC4A3 SLC68A1 SLC6A14 SLC6A20 SLC9A9 SLCO1C1 SLCO4A1 SLCO4C1 SLFN12 SLIT3 SLN SLPI SMAD3 SMARCA1 SMO SMOC1 SMOC2 SMPX SMTN SNAI2 SNAP25 SNCAIP SNX9 SOCS2 SOX15 SOX4 SOX5 SOX8 SOX9 SP140 SPARC SPATA18 SPIB SPIN1 SPNS3 SPON2 SPRED1 SPRR1B SPRY1 SPSB1 SRL SRRM3 SRSF12 SSC5D SSH1 SSPN ST6GAL2 ST8SIA1 STAB2 STAMBPL1 STAP1 STAT1 STAT4 STEAP1 STEAP2 STK32A STK32B STK38L STMN1 STMN2 STMN3 STUM SUGCT SULF1 SULF2 SV2A SV2B SVIL SYNDIG1 SYNE4 SYNGR1 SYNGR3 SYNJ2 SYNM SYNPO2 SYT11 SYT12 SYTL2 TAC1 TACC2 TAFA5 TAGAP TASL TBC1D10C TBX5 TBXA2R TCAF1 TCEAL5 TCEAL7 TCF12 TCF4 TCF7 TCL1A TDO2 TENM3 TENM4 TENT5A TENT5C TESC TESPA1 TFAP2A TGFB2 TGFBR1 THBS2 THBS3 THBS4 THEMIS THPO THSD4 THSD7B TIAM1 TIGIT TIMD4 TIMP2 TIMP4 TLCD1 TLL1 TLR7 TM4SF18 TM7SF2 TMEM117 TMEM121 TMEM130 TMEM132A TMEM132C TMEM132D TMEM150C TMEM156 TMEM158 TMEM163 TMEM176A TMEM176B TMEM178B TMEM200A TMEM217 TMEM229A TMEM229B TMEM255A TMEM263 TMEM273 TMEM35A TMEM45A TMEM47 TMEM51 TMEM59L TMEM97 TMX3 TNC TNFAIP1 TNFAIP6 TNFRSF13B TNFRSF17 TNFRSF18 TNFRSF19 TNFRSF21 TNFRSF4 TNFRSF8 TNFRSF9 TNFSF10 TNFSF13B TNFSF4 TNFSF8 TNN TNR TNS4 TNXB TP53INP2 TP63 TPBG TPSAB1 TRABD2B TRAF5 TRAM2 TRANK1 TRAT1 TRERF1 TRIB3 TRIL TRIM14 TRIM36 TRIM55 TRIM63 TRIM69 TRO TRPC1 TRPC6 TRPS1 TSHZ2 TSHZ3 TSKU TSLP TSPAN11 TSPAN12 TSPAN2 TSPAN33 TSPAN5 TSPAN8 TTC39A TUB TUBA1A TUBB2B TVP23A TWIST1 TWSG1 TYRP1 UBASH3A UBTD2 UGCG UNC45B UNC5C UPK3A USP44 VANGL1 VANGL2 VASH1 VASH2 VAT1L VCAM1 VCAN VEGFC VGLL1 VIPR2 VPREB3 VSIG1 VSNL1 VWA7 VWCE WDR49 WDR72 WDR86 WEE1 WFDC10B WFDC12 WIPF3 WNT10A WNT10B WNT11 WNT2B WNT5A WNT5B WSCD2 WT1 WWTR1 XCL1 XCL2 XG XIRP1 XXYLT1 ZBP1 ZBTB10 ZBTB32 ZC3H12B ZCCHC18 ZCCHC24 ZDHHC14 ZDHHC19 ZEB1 ZFP69B ZFP82 ZFPM2 ZFTA ZIK1 ZMAT3 ZNF154 ZNF189 ZNF260 ZNF382 ZNF385B ZNF385D ZNF423 ZNF436 ZNF469 ZNF470 ZNF501 ZNF521 ZNF567 ZNF570 ZNF610 ZNF671 ZNF677 ZNF683 ZNF704 ZNF711 ZNF772 ZNF831 ZNF853

Column: bmjresp-2022-001391supp003.xlsx-DEG_IPF_C_vs_CTR_C-Gene_Symbol
Genes (1707): AADAC ABCA3 ABCA8 ABCB1 ABCC8 ABCC9 ABCD2 ABCG2 ABI2 ABI3BP ABTB3 ACAN ACE ACHE ACKR2 ACKR3 ACOX2 ACOXL ACP3 ACSL1 ACSM3 ACSS2 ACTA2 ACTG2 ACTMAP ACTN1 ACTN2 ADAM12 ADAM19 ADAM23 ADAM28 ADAM33 ADAMTS12 ADAMTS14 ADAMTS15 ADAMTS16 ADAMTS5 ADAMTS7 ADAMTSL1 ADAMTSL5 ADCY3 ADCY5 ADCY8 ADCYAP1 ADCYAP1R1 ADD2 ADD3 ADGRA2 ADGRB2 ADGRE3 ADGRG2 ADGRG5 ADGRL3 ADRA1A ADRA2A AEBP1 AFAP1 AFAP1L2 AHR AIM2 AKAP12 AKAP5 ALDH1A3 ALDH1L1 ALKAL1 ALOX15B ALPL ALPP AMBP AMIGO2 AMN AMOT AMPD1 AMTN ANGPT1 ANGPT2 ANGPTL2 ANGPTL5 ANGPTL6 ANK2 ANKDD1A ANKH ANKRD13B ANKRD2 ANKRD50 ANKRD53 ANO1 ANO3 ANO4 ANO5 ANOS1 ANTXR1 ANXA1 ANXA8 AOPEP APBA2 APLNR APLP1 APOA1 APOBEC3D APOBEC3G APOBEC3H APOH APOL4 APOLD1 AR ARHGAP15 ARHGAP18 ARHGAP42 ARHGEF25 ARHGEF40 ARL15 ARL4C ARMCX2 ARMCX3 ARRDC3 ARSI ARSJ ARSL ASB2 ASB5 ASIC1 ASPN ATL1 ATP10A ATP10D ATP13A3 ATP1A2 ATP1B2 ATP2C2 ATP8B2 ATP8B4 ATXN1 AXL AZGP1 AZIN2 B3GNT8 B4GALNT1 B4GALNT4 BAALC BAAT BACE1 BACE2 BCAS1 BCHE BCL11B BDH1 BDKRB2 BEND5 BEND6 BEX2 BGN BHLHE22 BHLHE41 BICC1 BICD1 BIRC2 BIRC7 BLVRB BMAL2 BMERB1 BMP4 BMP5 BMP6 BMP7 BMX BNC1 BNC2 BOC BRINP3 BRSK1 BST2 BTLA BTN3A3 C12orf75 C17orf107 C17orf67 C18orf54 C19orf33 C1QTNF1 C1QTNF2 C1QTNF6 C1QTNF7 C1orf210 C1orf54 C2 C3orf70 CA3 CA5B CAB39L CABYR CACNA1C CACNA2D1 CACNB3 CADM3 CALB2 CALD1 CAMK1G CAMSAP3 CAP2 CAPN11 CAPN5 CAPN6 CAPN8 CARD11 CARD16 CASQ1 CASQ2 CBLN4 CBS CCDC102A CCDC136 CCDC141 CCDC184 CCDC28B CCDC3 CCDC50 CCK CCL11 CCL13 CCL17 CCL19 CCL20 CCL21 CCL22 CCL26 CCL4L2 CCL5 CCN2 CCND1 CCND2 CCR7 CCR8 CD101 CD163 CD163L1 CD1A CD1B CD1E CD2 CD200 CD200R1 CD207 CD209 CD226 CD24 CD247 CD248 CD27 CD28 CD34 CD3D CD3E CD4 CD5 CD6 CD69 CD70 CD79A CD79B CD8A CD8B CD93 CD96 CDC42EP5 CDCA7 CDH19 CDH2 CDH3 CDH6 CDK14 CDK15 CDK17 CDK5R1 CDK6 CDKN2A CEACAM4 CENPP CEP68 CERCAM CETP CFH CGREF1 CH25H CHAC1 CHL1 CHN1 CHODL CHRD CHST3 CHSY1 CHSY3 CHURC1 CIB2 CIITA CILP2 CIMAP1C CITED1 CKAP2 CLC CLDN1 CLDN16 CLDN2 CLDN6 CLEC10A CLEC11A CLEC4F CLEC9A CLIP2 CLIP3 CLMB CMA1 CMTM3 CNN1 CNN3 CNPY4 CNTFR CNTN1 CNTN4 COCH COL10A1 COL12A1 COL14A1 COL15A1 COL16A1 COL17A1 COL18A1 COL1A2 COL21A1 COL22A1 COL24A1 COL26A1 COL3A1 COL4A1 COL4A5 COL4A6 COL5A1 COL5A2 COL6A2 COL6A3 COL6A5 COL8A1 COL8A2 COL9A2 COMP CORIN CORO2B COXFA4L2 COXFA4L3 CP CPA3 CPA6 CPE CPED1 CPLX1 CPNE5 CPQ CPT1C CPXM1 CPXM2 CR2 CRABP1 CRABP2 CREB3L2 CREM CRIP1 CRIP2 CRISPLD1 CRTAC1 CRYBG2 CSF1 CSF2 CSF3R CSGALNACT1 CSPG5 CST1 CST2 CST5 CTH CTHRC1 CTLA4 CTNNAL1 CTSF CTSG CTSK CTSO CTSV CTSW CX3CR1 CXCL10 CXCL12 CXCL14 CXCL9 CXCR3 CXCR6 CYGB CYP24A1 CYP27C1 CYP2U1 CYS1 CYSLTR1 CYTH3 DACT1 DACT3 DAPP1 DBN1 DCBLD1 DCHS1 DCLK1 DCLK2 DCN DCXR DDIAS DDR2 DDX60 DEFA3 DEFA4 DEFB4A DENND2A DENND5B DEPDC7 DEPP1 DERL3 DES DGAT2 DGKA DHCR24 DHCR7 DHRS13 DIO2 DIPK1A DIPK2A DIRAS1 DIRAS3 DISC1 DIXDC1 DKK2 DLG2 DLGAP5 DLX5 DNAJB5 DNAJC12 DNAJC22 DNASE1L3 DNM1 DOCK1 DOCK10 DOK5 DOK6 DPEP1 DPT DPYS DPYSL3 DPYSL4 DRD5 DSCAML1 DTX1 DUOX1 DUOXA1 DUSP15 DUSP19 DUSP4 DZIP1 EBF2 EBF3 EBF4 ECEL1 ECHDC3 ECM1 ECM2 EDA2R EDARADD EDIL3 EDNRA EEIG2 EFEMP1 EFEMP2 EFNB3 EGFL6 EGFLAM EGR2 EGR3 EID3 EIF4EBP1 ELFN1 ELK3 ELN ELOVL2 ELOVL4 EMID1 ENAH ENAM ENC1 ENDOU ENOX1 ENPP1 ENPP2 ENTPD1 ENTPD2 EOGT EOMES EPHA3 EPSTI1 ERAP2 ERICH2 ESR1 ESR2 ETS1 EVI5 EXOC6 EXTL1 EXTL2 EYA2 EYA4 F12 F2R F2RL2 FAH FAIM2 FAM110C FAM114A1 FAM124A FAM124B FAM131B FAM13C FAM162B FAM169A FAM171A1 FAM171A2 FAM171B FAM180A FAM180B FAM43B FAM81A FAP FASLG FASN FAT1 FAT3 FAT4 FBLIM1 FBLN1 FBLN2 FBLN7 FBN1 FBXL22 FBXL7 FBXO27 FBXO32 FCER1A FCGR2B FCRL5 FCRL6 FCRLA FDCSP FERMT1 FERMT2 FGA FGD1 FGF1 FGF18 FGFR1 FGL1 FGL2 FHL2 FHL5 FILIP1L FKBP10 FKBP14 FKBP7 FKBP9 FLNC FMO1 FMO3 FMO5 FN1 FNDC1 FNDC4 FNDC5 FOLH1 FOXC1 FOXF2 FOXL1 FOXP3 FOXS1 FREM1 FRMD4A FRMD5 FRMD6 FRS2 FRZB FSCN1 FST FUT3 FXYD4 FXYD6 FZD5 FZD7 GABRB2 GADD45A GAL3ST4 GALE GALNT15 GAP43 GAREM2 GARNL3 GAS1 GAS6 GASK1A GATA5 GBP1 GBP6 GCAT GCNT1 GCSAM GCSAML GDF11 GEM GFI1 GFPT2 GFRA1 GFRA3 GGH GGTLC1 GIPC2 GJA1 GJB2 GLI1 GLI2 GLI3 GLOD5 GLP2R GLT8D2 GNA14 GNAL GNAO1 GNB3 GNB4 GNG12 GNG2 GNMT GOLM1 GOLT1A GPC6 GPHA2 GPR137C GPR153 GPR155 GPR161 GPR171 GPR173 GPR174 GPR176 GPR85 GPR87 GPRASP3 GPX3 GRAP2 GREB1 GREM2 GRHL1 GRIA3 GRIK5 GRK3 GSDMC GSTM5 GSTO2 GUCY1A2 GZMA GZMB GZMH GZMM H2BC18 HAAO HABP2 HAPLN1 HAPLN2 HAPLN3 HAS1 HAS2 HBA2 HCFC2 HDAC9 HDC HDX HECTD2 HEG1 HEPH HES2 HES4 HGD HGF HHIPL1 HHLA2 HIC1 HILPDA HKDC1 HLA-DOA HLA-DOB HMCN1 HMCN2 HMGCLL1 HMGCS1 HMOX1 HOGA1 HOXA7 HOXB7 HOXC4 HOXD8 HOXD9 HP HPGDS HPN HPR HPSE2 HR HRC HRCT1 HRH1 HS6ST1 HS6ST2 HSD17B13 HSD17B6 HSPA12A HSPB3 HTR2A HTR2B HTRA1 HTRA3 HYCC1 ICOS IFI44 IFI44L IFIH1 IFIT1 IGDCC4 IGF1 IGF2 IGFBP2 IGFBP3 IGFBP4 IGFBP5 IGFBP7 IGFL1 IGFL2 IGIP IGLL5 IKBIP IKZF1 IKZF2 IL11 IL11RA IL13RA2 IL17D IL17RD IL1R2 IL1RN IL2RA IL2RB IL2RG IL32 IL33 IL7 INSC INSYN1 IPCEF1 IQSEC3 IRAG1 IRF4 IRS1 IRX1 IRX6 ISLR ISLR2 ISM1 ISYNA1 ITGA11 ITGA2 ITGAV ITGB1 ITGB5 ITGB7 ITGB8 ITGBL1 ITIH5 ITK ITM2A ITM2C ITPRIPL1 ITSN1 JAG2 JAM2 JAM3 JCHAIN JHY JPH4 JSRP1 KANK4 KAZN KBTBD8 KCNA3 KCNAB1 KCND1 KCND3 KCNE4 KCNF1 KCNH2 KCNJ11 KCNK17 KCNMA1 KCNMB2 KCNN3 KCNN4 KCNS1 KCP KCTD12 KCTD14 KCTD3 KDELR3 KDM5D KERA KIAA1755 KIF26B KIF3C KIF4A KIF5C KIF7 KIRREL1 KIT KLF12 KLHL13 KLHL4 KLHL41 KLK7 KRT1 KRT16 KRT17 KRTCAP3 LAD1 LAG3 LAIR2 LAMP3 LAMP5 LAX1 LAYN LBP LCK LDLRAD4 LEF1 LEFTY2 LGALS2 LGALS4 LGALS7 LGI2 LGI3 LGR4 LGR5 LGR6 LHFPL6 LIF LIMS1 LINGO1 LIX1L LMF1 LMNA LOC102723996 LOX LOXL1 LOXL2 LOXL3 LPAR1 LPAR5 LRFN5 LRP2 LRP4 LRRC15 LRRC17 LRRC31 LRRC49 LRRC4B LRRC4C LRRC55 LRRC75A LRRC8C LRRN1 LRRN2 LRRN4CL LSAMP LSS LTB LTBP1 LTBP2 LTBP3 LURAP1 LUZP2 LXN LY9 LYPD1 LYPD2 LYPD3 LYZ LZTS1 MACC1 MAML2 MAMSTR MAN1C1 MAOA MAOB MAP1B MAP3K7CL MAP4K1 MAP7D3 MAPRE2 MARCKSL1 MARK1 MASP1 MATN2 MBNL2 MCAM MCCC1 MCHR1 MCL1 MDFI MDGA1 MDK MEDAG MEI1 MEIS3 MEOX1 MEST METTL24 MEX3A MEX3B MEX3D MFAP2 MFAP4 MFAP5 MFSD2A MGARP MGP MGST1 MICAL3 MID1 MIXL1 MLC1 MLPH MLXIPL MMAB MMP10 MMP11 MMP13 MMP16 MMP17 MMP19 MMP23B MMP3 MMP7 MMRN2 MOB3B MOGAT1 MOXD1 MPO MPP2 MPPED2 MRC2 MS4A15 MS4A2 MS4A3 MSMO1 MSRB3 MSX1 MTMR11 MTTP MUC1 MUCL3 MX2 MXRA5 MXRA8 MYADM MYBL1 MYH10 MYL4 MYLK MYOCD MYOM1 MYOZ1 MYOZ2 MYOZ3 MZB1 NAALAD2 NAALADL2 NAB1 NACAD NALCN NAP1L3 NAP1L5 NAPSA NAV1 NBEA NBL1 NBPF1 NCALD NCAM1 NCAM2 NCAPG NCCRP1 NCK2 NCMAP NCS1 NDC80 NECAB1 NELL2 NEO1 NET1 NEURL1B NEURL3 NFASC NFATC1 NFATC2 NFATC4 NFE2 NFE2L3 NFIB NGFR NHS NLGN2 NLGN3 NLGN4Y NLRP3 NMNAT2 NNAT NOMO3 NOTCH3 NOTUM NOVA1 NOX4 NOXO1 NPPA NPR2 NQO1 NR2F1 NREP NRG2 NRGN NRIP2 NRK NRP1 NRTN NRXN2 NRXN3 NSG1 NT5E NTF3 NTN1 NTNG2 NTRK1 NTRK2 NUDT10 NUDT11 NUGGC NXPE3 NYNRIN OAS2 OAS3 OGN OLAH OLFM2 OLFM4 OLFML1 OLFML2B OLFML3 OMD ORM1 ORM2 OSGIN1 OSR1 OSR2 P2RX2 P2RY10 P2RY14 P2RY6 P3H3 P4HA3 PABPC4L PABPC5 PACSIN3 PAK3 PALM PAM PAMR1 PAPLN PAPPA PARD6G PBX1 PBXIP1 PCDH15 PCDH17 PCDH18 PCDH7 PCDHB10 PCDHB12 PCDHB16 PCDHB3 PCDHB4 PCDHB5 PCDHB6 PCDHB7 PCDHB8 PCDHB9 PCDHGA9 PCOLCE PCP4 PCSK1N PCSK5 PCSK9 PDCD1 PDE10A PDE1A PDE2A PDE3A PDE3B PDE4B PDE5A PDE6G PDE7B PDGFD PDGFRB PDGFRL PDLIM1 PDLIM3 PDLIM4 PDLIM5 PDLIM7 PDZD4 PDZK1IP1 PDZRN3 PDZRN4 PEBP4 PEG3 PENK PFKP PGAP1 PGC PGM2L1 PGM5 PGR PHGDH PHLDA1 PHLDB1 PHLDB3 PHTF2 PHYHIP PI15 PI16 PI3 PIEZO2 PIF1 PIGR PIK3C2B PIK3CG PIK3R6 PIP5K1B PIPOX PITPNC1 PKD2 PKIB PKP1 PKP2 PLA2G12B PLA2G1B PLA2G2D PLA2G3 PLA2G4F PLA2R1 PLAAT2 PLAAT5 PLAT PLAU PLCB1 PLCB4 PLCD4 PLD4 PLEKHA2 PLEKHA4 PLEKHA6 PLEKHG5 PLEKHG6 PLIN2 PLIN5 PLN PLP1 PLPP3 PLPPR3 PLPPR4 PLSCR4 PLVAP PLXDC1 PLXDC2 PLXNA4 PMCH PMEPA1 PNCK PNMA8B PNMT PNOC PODN PODNL1 PODXL2 POF1B POGLUT2 POGLUT3 POPDC3 POSTN POU2AF1 POU2F3 PPFIA2 PPIC PPM1J PPP1R12B PPP2R2B PRDM1 PRDM6 PRICKLE2 PRKACB PRKG1 PRKX PRODH PROX1 PRPH2 PRR5 PRR5L PRRG3 PRRT1 PRRT2 PRRX1 PRRX2 PRSS12 PRSS2 PRSS23 PRSS35 PRTFDC1 PRTN3 PRUNE2 PSAT1 PSD3 PTCH1 PTCHD4 PTGDR PTGDR2 PTGDS PTGER1 PTGER3 PTGER4 PTGES PTGFRN PTGIS PTHLH PTN PTPN7 PTPRD PTPRR PWWP3B PXDN PYGO1 PYHIN1 RAB17 RAB23 RAB30 RAB37 RAB39B RAB6B RAB7B RAB9B RAET1G RARRES1 RASA3 RASAL1 RASD2 RASGRF2 RASGRP1 RASGRP3 RASL10A RASL10B RASL11B RAVER2 RBFOX2 RBP1 RBP5 RBPMS2 RCAN1 RCAN2 RCN3 RCOR2 RDH5 RECK RECQL REEP1 REEP2 RELN REM1 RERG RET RFLNA RFTN1 RFX2 RGMA RGS1 RGS11 RGS13 RGS4 RGS7BP RHBDL2 RHEX RHOB RHOH RHOJ RIGI RNASE2 RNASE3 RND3 RNF122 RNF150 RNF180 RNF19A ROBO1 ROBO2 ROR2 RS1 RSAD2 RTN1 RUBCNL RUNDC3B RUNX2 S100A14 S100A3 S100A9 S1PR3 S1PR5 SAA1 SACK1D SAMD11 SAMD14 SAMD3 SAMD4A SBSPON SCAMP5 SCARA3 SCARA5 SCD5 SCG2 SCG5 SCN1A SCN2B SCN4B SCNN1A SCUBE3 SCX SDC2 SELE SELP SEMA3A SEMA3C SEMA3D SEMA5A SEMA7A SERPINB9 SERPINE2 SERPINF1 SERPINF2 SERPINI1 SERTAD4 SFRP1 SFRP2 SFRP4 SFRP5 SFTA2 SFTPA1 SFTPA2 SFTPB SFTPD SGCB SGCD SGIP1 SGK1 SH2D1A SH2D2A SH3BGRL SH3BP4 SH3PXD2A SH3RF3 SHF SHISA3 SHISAL1 SHMT1 SIDT1 SIGLEC12 SIGLEC5 SIGLEC6 SIRPG SIT1 SKAP1 SLAMF1 SLAMF6 SLAMF7 SLAMF9 SLC10A4 SLC10A6 SLC12A2 SLC16A14 SLC16A2 SLC16A4 SLC18A2 SLC22A17 SLC25A18 SLC28A3 SLC29A2 SLC29A4 SLC35F2 SLC39A10 SLC39A8 SLC45A3 SLC4A3 SLC68A1 SLC6A14 SLC6A20 SLC9A9 SLCO1C1 SLCO4A1 SLCO4C1 SLFN12 SLIT3 SLN SLPI SMAD3 SMARCA1 SMO SMOC1 SMOC2 SMPX SMTN SNAI2 SNAP25 SNCAIP SNX9 SOCS2 SOX15 SOX4 SOX5 SOX8 SOX9 SP140 SPARC SPATA18 SPIB SPIN1 SPNS3 SPON2 SPRED1 SPRR1B SPRY1 SPSB1 SRL SRRM3 SRSF12 SSC5D SSH1 SSPN ST6GAL2 ST8SIA1 STAB2 STAMBPL1 STAP1 STAT1 STAT4 STEAP1 STEAP2 STK32A STK32B STK38L STMN1 STMN2 STMN3 STUM SUGCT SULF1 SULF2 SV2A SV2B SVIL SYNDIG1 SYNE4 SYNGR1 SYNGR3 SYNJ2 SYNM SYNPO2 SYT11 SYT12 SYTL2 TAC1 TACC2 TAFA5 TAGAP TASL TBC1D10C TBX5 TBXA2R TCAF1 TCEAL5 TCEAL7 TCF12 TCF4 TCF7 TCL1A TDO2 TENM3 TENM4 TENT5A TENT5C TESC TESPA1 TFAP2A TGFB2 TGFBR1 THBS2 THBS3 THBS4 THEMIS THPO THSD4 THSD7B TIAM1 TIGIT TIMD4 TIMP2 TIMP4 TLCD1 TLL1 TLR7 TM4SF18 TM7SF2 TMEM117 TMEM121 TMEM130 TMEM132A TMEM132C TMEM132D TMEM150C TMEM156 TMEM158 TMEM163 TMEM176A TMEM176B TMEM178B TMEM200A TMEM217 TMEM229A TMEM229B TMEM255A TMEM263 TMEM273 TMEM35A TMEM45A TMEM47 TMEM51 TMEM59L TMEM97 TMX3 TNC TNFAIP1 TNFAIP6 TNFRSF13B TNFRSF17 TNFRSF18 TNFRSF19 TNFRSF21 TNFRSF4 TNFRSF8 TNFRSF9 TNFSF10 TNFSF13B TNFSF4 TNFSF8 TNN TNR TNS4 TNXB TP53INP2 TP63 TPBG TPSAB1 TRABD2B TRAF5 TRAM2 TRANK1 TRAT1 TRERF1 TRIB3 TRIL TRIM14 TRIM36 TRIM55 TRIM63 TRIM69 TRO TRPC1 TRPC6 TRPS1 TSHZ2 TSHZ3 TSKU TSLP TSPAN11 TSPAN12 TSPAN2 TSPAN33 TSPAN5 TSPAN8 TTC39A TUB TUBA1A TUBB2B TVP23A TWIST1 TWSG1 TYRP1 UBASH3A UBTD2 UGCG UNC45B UNC5C UPK3A USP44 VANGL1 VANGL2 VASH1 VASH2 VAT1L VCAM1 VCAN VEGFC VGLL1 VIPR2 VPREB3 VSIG1 VSNL1 VWA7 VWCE WDR49 WDR72 WDR86 WEE1 WFDC10B WFDC12 WIPF3 WNT10A WNT10B WNT11 WNT2B WNT5A WNT5B WSCD2 WT1 WWTR1 XCL1 XCL2 XG XIRP1 XXYLT1 ZBP1 ZBTB10 ZBTB32 ZC3H12B ZCCHC18 ZCCHC24 ZDHHC14 ZDHHC19 ZEB1 ZFP69B ZFP82 ZFPM2 ZFTA ZIK1 ZMAT3 ZNF154 ZNF189 ZNF260 ZNF382 ZNF385B ZNF385D ZNF423 ZNF436 ZNF469 ZNF470 ZNF501 ZNF521 ZNF567 ZNF570 ZNF610 ZNF671 ZNF677 ZNF683 ZNF704 ZNF711 ZNF772 ZNF831 ZNF853
